Paper: PMC12748355 (part 3 of 3)
Gene lists read by software from the paper's tables and supplementary files (Rummagene). Names were converted to human gene symbols, whatever the organism studied; row order is not kept.

Column: 12672_2025_4173_MOESM2_ESM.xlsx-UC-SYMBOL
Genes (1176): FAT3, GJB2, FERMT1, KAT6A, NOP14, TRIOBP, KANSL1, TOP2A, CELA3B, IAH1, AAMP, RECQL5, BAZ2B, FAM162A, HSD17B1, CISD1, GLIS1, SLC2A10, NPIPB8, NDUFA6, CLDN15, MSTO1, RTF1, DUSP16, PEX13, AUH, FXYD3, PAK4, RWDD4, ZC3H4, ZNF365, HELZ2, XPR1, LY75-CD302, ANP32E, NUDT17, CPZ, HDAC7, RNF115, OR51L1, GNPTAB, RIT1, PLEKHH3, CAMSAP2, NES, AGAP6, ZGPAT, ZNF300, CCNT2, PADI2, ARHGEF12, SNX10, CEBPZOS, SLC45A2, SPATA2, ANXA10, BSCL2, AZGP1, WDR11, CYP2S1, CFD, KIR3DL2, GPBP1L1, P4HA2, PPP2R5E, OR13C3, EFCAB3, GGA1, NOL4L, PER3, DUSP4, CTU2, RBM43, MIER3, ITPK1, TPD52, GJC3, NDUFAF8, PUS10, RABEP2, INO80E, ZFP36L1, OC90, MYH7B, ZNF763, KRTAP2-4, PMPCA, HES2, TMEM252, ME2, ZYG11B, MCCC2, UBALD2, GH1, SGMS1, SRSF5, GNB2, PCBP3, TSPO, WNT2, NEU4, PPP4C, ZNF774, COQ8A, CCDC28A, IFIH1, MYO15B, GPR17, OR1A2, FGFR2, ATXN3, THAP9, PTH2R, PSD4, FREM3, PTPN2, NFKBIB, PCOLCE, C22orf23, KLRK1, FES, GPR25, CCDC92, SCN11A, INTS11, RHOA, INHBA, ZNF664, KANK1, RNF114, ACTA1, MYO10, ITGAV, ANKMY1, OR2AG2, TNFSF11, ZNF700, MSANTD4, PTX4, NSD1, R3HDM2, CUTC, HOXA13, ZBTB46, CSRNP1, SLC4A10, CIMIP7, SMDT1, SPAST, GSDMA, ENTREP3, IQGAP1, ZPBP2, PLBD2, POLR3C, TESMIN, FILIP1L, SPDYE3, THBS3, ERAP2, CERS1, ZC2HC1C, OR5H2, EFCAB11, CLK2, CHAF1A, BCAR1, FBN2, SRI, HCN3, TRPV4, UBE2L3, XKR8, SMG7, CLEC6A, KRT40, DHX37, MRTFA, ABCC8, ADCY3, ARHGEF2, BPI, MAPT, ERO1A, FCAMR, ZNF33A, DCAF16, THADA, CKAP2, SDS, ANAPC5, SLC35G3, YY1AP1, PKIA, EIF2AK2, IL23R, MAP1LC3A, C17orf107, MTERF1, ARL17B, IFITM2, TNFRSF9, MANBA, ACSF2, USP12, PSEN2, FGD6, TUBG2, ABHD11, CFAP74, CYTH1, ADSL, NPBWR2, SDHB, TCF3, MAST2, C8orf44-SGK3, IDE, ACAP3, GOLM1, COL4A2, TGFBR2, MAP2K4, CDH10, SPATA19, FDPS, RASSF6, NCAPG, LGALS16, FN3K, RBM8A, ZNF844, DPEP3, MRAP2, CATSPER3, C6orf62, CLEC10A, GLB1, SMIM3, NEK10, MAPK3, TBC1D24, RASD2, CUL1, LSP1, COL6A3, GBA1, HIBCH, DAP3, SLC25A20, VSTM2L, GOSR1, TNRC6A, GRID2IP, AK4, MEF2C, OCM, TSPAN32, NSF, TCEA2, SPTY2D1, PIP4K2B, RSBN1L, RD3, GPATCH2L, GPR15, NME2, SERPINE3, KCNK17, PRXL2B, MAML2, BMP4, SERTAD3, CTPS1, LNX2, BICD2, PPIL4, TMEM26, KLHL27, ZNRD2, ASB17, FSTL4, HRCT1, EXO5, RAD51B, TRPS1, ACTL6B, SERBP1, CXCR2, SLC7A5, RBM6, MED24, CH25H, CPTP, ITGB1BP1, ZNHIT1, TRIM4, CLSTN3, MIX23, SLC25A22, RBM12, FIMP1, C4orf17, SMPDL3B, CAMKV, VAX1, INSL4, IHO1, RUSC1, ERGIC3, METTL2A, IL12RB2, PLCG2, TMEM192, EEF1A1, SCMH1, MYBL1, MRPL11, FYN, GPR78, EZH1, ARHGEF5, PRSS50, LRRK2, SLC10A1, ZC3H12D, LCLAT1, ACBD3, ZNF687, MLLT10, KPLCE, USHBP1, AMT, SAP30BP, RCC1L, ARID5A, ZNF799, TEX261, KAT2A, IPMK, STYK1, SPMIP2, CXCL5, APOBEC3G, YWHAQ, INPP5E, CIMAP3, DAGLA, KCNH4, AIF1L, OR9Q1, TNFRSF6B, RGS19, SLAMF7, SH2D4A, TRAF3IP2, PIWIL1, MAX, PSMD3, SLC9B2, NCOA4, CCDC74A, TMA7, MTHFD1, WEE2, PHF20, TNPO3, NOA1, TUSC2, PI4KB, PNLIPRP1, PIDD1, TMED10, ARNT, MAP1S, SLC34A1, NSUN4, EIF2B2, UVSSA, EXOC5, MASP2, ZFAT, EXOC3, TNFSF15, COL7A1, ZDHHC24, RBM39, CCS, SPAG4, SLC26A3, LHX8, TFRC, TBR1, SNX33, AVPR1A, COX19, VWA2, SESN1, ASXL1, C10orf105, ERCC4, WDR6, TSPAN4, VDAC3, SERPING1, PLOD3, TNNT3, CLDN24, TRAF3IP3, AHCY, INHBC, KRIT1, POLR2B, RHPN2, NR2C1, CDH16, SPINT1, PDGFB, POLR3K, DFFA, SLC25A33, NDUFAF2, FOXK1, TTR, TMEM170A, JPH4, HOXA6, UBE2J2, ADGRV1, TMEM201, NCOA6, KIF26A, SPCS3, SETD2, AKAP5, CALHM1, KIF3B, AAGAB, RP1, PGCKA1, BANP, ZNF837, POC5, USP4, ATP1B3, DAP, RNASE13, CIAO2B, RFPL1, ORMDL3, CES3, SLCO4A1, AHRR, ANKRD53, POLR2F, INHBE, ME3, SPAG7, NAALAD2, METTL25B, PNPLA2, KIR3DL1, OR9K2, CALM3, PILRA, NFS1, UBE2D3, BLMH, NPEPPS, SLC9B1, STMN3, WDR5B, AKR1A1, STH, CRK, ATP6V0A1, CAMK2A, CCDC51, CTAGE1, CPNE1, LAMB2, LYZ, GATA3, SPPL2C, CEBPB, MAN2B2, LRP1, DSTN, SYT7, TNFRSF4, LRRC3C, SMIM15, ARIH2, CHRNE, CYP3A7, C1QL2, MAP3K1, MAPK11, ZNF280D, CADM4, PLGRKT, IKBKE, PDCD6IP, ZNF428, RFX6, RNF123, XIRP1, PPM1L, MINK1, NR0B2, NRIP1, FNDC1, TCTA, MEPCE, CCKAR, GCAT, UGT3A2, CCRL2, ACYP1, ACTR3C, TJP3, BDKRB2, IRGM, ZNF439, LMNB1, XRCC2, MRM1, GPC1, PTS, ACER2, TBX6, TDRKH, SLC9A3, OR10A5, ANKRD50, BSN, C3orf62, ESAM, GMPPB, CRHR1, NKX2-6, PELI3, ITGB8, EGR2, MYRF, PRKD2, KDR, SSUH2, CNFN, HYAL1, ADAP1, SDF4, MSANTD2, PLIN1, TFR2, SMAD6, AMIGO3, EFEMP1, KIF5C, TPH1, DOK7, NXN, ECT2L, TIMP2, CDK9, NFKBIA, APP, CD160, KHDRBS1, RBM7, S1PR3, STK25, CSHL1, TNFRSF25, OR2AG1, HSD11B1, SH3GL1, CCND3, GATD1, CADM2, ZDHHC17, HOXA5, NOTCH1, SGIP1, ZNF648, ADAMTS7, ITGAM, MOSPD3, MAP3K5, CD244, SERTAD1, CCN4, MNT, HSPA6, EIF6, ZSWIM6, MAP3K7, CEBPZ, FDFT1, PMEPA1, KLHL17, PAM, RPSA2, OPRL1, TMEM200B, VAMP3, MED16, SYNGR1, BBS1, TOP6BL, GIGYF1, POMC, CYP2C9, MTMR6, CTSK, ERRFI1, LSM3, CTSF, CYP2C19, ERAP1, ASH1L, CD79B, CHST1, AURKAIP1, PEX11A, DPP3, FCGRT, TMEM89, PKLR, CTSS, ZFP69, C1QTNF7, BCL2L11, TRAF5, PIAS3, QRICH1, RAB5C, NR3C1, PPARD, SLC35F6, ADCY5, ADAM17, PNKD, MMP24, UTS2, SKIDA1, ZNF114, ANKIB1, KIF21B, C18orf32, SRCAP, TEDC2, SLC20A2, RTP3, NFATC1, ABCB10, ZFP69B, TFDP2, MIER1, NXPH4, TMEM258, GSDMB, RAB29, HIRIP3, MBP, SLC25A17, SCAND1, CRYBB3, WRAP53, GDF1, CFAP100, RORC, CELF5, MLH3, GDPD3, NME1-NME2, PGA3, ENTPD7, OR6C74, GMEB2, TRPC4AP, TMED4, PFKFB4, SCAMP3, TMEM161A, INSL6, CPSF3, NCOA2, RPLP2, PRELID1, IRF1, CIC, RPS12, SPINDOC, USP36, HSD17B3, SPMIP7, DGKH, KLC3, OR1F1, EPDR1, MFSD6, C17orf67, FPGS, ESPN, GNA12, PTPN11, TANGO6, KLHL2, MRC1, SMG8, SATB2, REV3L, FEN1, TMEM38B, RPTN, ENO4, SOAT1, B3GLCT, COX15, GNAT1, CLRN2, PILRB, C2orf76, KIAA0753, ERC2, ARHGEF38, FAAH, OSMR, AP5B1, ROMO1, CYP19A1, CD8A, TRANK1, OIP5, ABCC3, IP6K2, ZNF25, A2ML1, KRTAP2-3, NME1, LRPAP1, P2RY1, SMIM24, INO80, TMEM69, DDX56, NEUROD4, KRT13, MMEL1, SLC30A9, CERS2, NKX6-1, PRP4K, ZBTB25, SMCHD1, LIN54, IKZF3, RPEL1, CD53, GRIA4, SLC22A5, CSPP1, PARG, RTEL1, SPARCL1, ACD, CES2, BZW1, C12orf43, SALL1, CDYL2, SIPA1L2, ZFP3, TMBIM1, LEF1, SCNN1B, NFE2L3, CLEC1A, KIAA1755, ING2, EED, BBS12, IRF5, KIF11, DCLRE1C, CHAD, HGFAC, FZR1, MON1A, EMSY, ALDOA, DERL1, JAK2, CYBRD1, TBCD, TALDO1, NRDC, TSHZ3, TTC34, MYOZ3, PTCHD3, MIMS2, KLRC1, PHTF2, CHP1, ILF2, NMI, ARPC2, BRK1, ZPBP, TAB2, PTGFR, SCN2A, TLCD5, PHACTR1, SACM1L, C9orf40, PKIB, NEK9, MICALL1, AGPAT5, EXD1, TM9SF4, CSF3, OR6A2, NUPR1, DVL1, IPPK, LNP1, HHIP, NUP133, LRRC61, LHFPL2, SLC1A5, SPNS1, KIFC2, LHB, PEX14, CIITA, KRT24, ASPG, CTSW, DIO2, TMEM60, ZFP36L2, TMEM74, INA, MUTYH, GH2, PARP9, NFKBIE, CATIP, OTUD3, PTGIR, TNRC6B, GREB1, CCDC112, SHTN1, YDJC, PLCD1, NEIL2, LY75, C3orf49, NDUFB1, CAPZA2, APOBR, ANKRD35, NUCKS1, ZCWPW1, CLN5, FGF10, ZNHIT3, TRAIP, DST, EHF, CENPM, BLVRB, SH2D3C, PRKD3, LAT, ZNF835, CD3G, CAPRIN2, NPRL2, COX18, C1QTNF12, ZNF175, WBP2NL, CR1, TTC9C, OAZ3, NCF2, CCDC81, TOX3, PJA2, RETREG3, IPO8, B3GALNT1, NAA11, ZNF433, LCORL, RAPGEF5, NR3C2, ZNF676, NREP, MST1, SARS2, CENPS-CORT, CCNL2, CDH1, MED8, ENTR1, FNDC11, ALB, CARD9, FOXA1, INTS7, QRICH2, CEND1, KAT7, CREM, ROPN1L, FCAR, TRMT1, RXFP3, TANK, CTXN3, YBX3, BDP1, DNMT3A, OR6Q1, KRTCAP2, KLF2, PRKAR2B, PIK3R1, C11orf71, NDUFAF1, RPAIN, COPS4, NMNAT2, CSRP2, KRT8, DTX3L, PDP2, EFR3B, P4HTM, CFL2, BTAF1, NPR1, EPS15L1, ZNF442, C19orf44, NIPBL, TBX18, SLC52A1, ACSS2, EDN3, ZNF431, DNLZ, FCGR2A, NSUN5, H1-0, ANKRD55, BEND5, DACT3, KPNA1, PIK3AP1, FAM184B, COPS5, KRT18, FCGR2B, MRPS30, PIM3, CARD8, CELA3A, RPL17-C18orf32, ADM2, MXD3, CHP2, REXO2, CHERP, CABP7, CHRNB2, ZNF497, DMRTA1, PPFIBP1, MSH4, NICN1, AMZ1, PGAP3, MXRA8, SLC3A2, PRR33, KLRC3, FAM220A, DNAJC10, ZBTB3, CNTNAP1, C1QBP, DPPA4, FAM216B, ZNF248, CELA2A, KLHDC8B, CDC25C, PAIP1, CLDN3, CALML6, HOXA11, MRS2, HSPB9, FADS2, FBXO17, SGSM3, RPL6, GRK4, GRK7, DBI, CRY2, CXCL8, HTR4, FADS1, SPATA12, BATF, PSMD7, SEC16A, GGNBP2, ACADVL, SYT11, EYA3, MRGPRF, LRRC25, FAR1, LRFN4, CMSS1, SAMSN1, LRP2, MAPKAPK3, ACTR5, PARK7, XPC, TRAF6, PLA2G2E, RMDN2, SYCP3, CES4A, SETDB1, GALK1, LKAAEAR1, CCDC7, ZNF18, CDHR4, PHETA1, DDX59, BCL3, RBM5, SLC28A3, CALR3, CWC25, CISD2, FOXH1, DDX43, KRTAP2-2, TP53, CD1A, UBA7, CPEB3, C11orf21, C1orf141, DHRS11, NXF1, NR5A2, NDUFAF7, HSPH1, SACK1C, SCO2, RASSF3, MRPL20, CACNA1S, DCAF7, EFNA1, EIF2B3, TFAP2D, ZNF878, PSG8, SEMA3F, KIF5A, GFI1, LYSMD4, MOGAT2, DRC11, NUSAP1, NFATC2IP, MST1R, LYSMD3, PLEK, LAMB1, KHDC4, WNK1, CAPN10, IMPDH2, PITX1, GPX4, CARMIL2, DLD, APOA1, PRKAR2A, RGS14, ARFRP1, NOL12, USP19, TPO, CCNE1, FCGR3A, GFPT2, CDH3, DAG1, TAF1B, GPR180, PDLIM4, HDGFL1, TDRD1, HNRNPUL2, TENT5A, SMIM5, MALT1, UBXN6, ADAMTS18, CYP4V2, SLFNL1, ARHGAP27, ATF7IP2, GOLGA4, HDLBP, ZNF684, BRD7, AP5M1, DSG3, SNAPC4, SLC6A5, DTL, IP6K1, SLC25A28, TRIM46, PEX11B, PLEKHM1, TUBE1, STAT3, PGGT1B, CD1D, DSE, NADK, GON4L, RETSAT, EPHA1, SH3RF1, KLRC2, PFKFB2, ELL, EDEM2, EBLN1, SIK3, CNBD2, ERCC8, INAVA, PIGU, ARRDC4, TEKT4, TMEM150C, GPX1, SLCO1A2, CFAP68, C5orf34, NEK6, CUL2

Column: 12672_2025_4173_MOESM2_ESM.xlsx-FDR-GENE; 12672_2025_4173_MOESM2_ESM.xlsx-FDR-SYMBOL
Genes (165): PARK7, PKLR, TRIM46, STMN3, CDC42, CCND3, UTS2, ACTA1, SLC26A3, PGAP3, ASXL1, SPAG4, RUSC1, CDHR4, BRD7, DGKD, CUL2, ABCB10, ENTR1, CYTH1, THBS3, DAP3, IHO1, SSBP4, E2F3, TMEM43, SEMA3F, ARL17B, PPP1R36, RPL6, MUC1, ASH1L, SEC16A, QRICH1, NOL4L, AKR1A1, FDPS, CXCR2, DNMT3A, JAK2, CIITA, RTEL1, CYLD, FADS1, CDH1, MED24, DNLZ, LSP1, OTUD3, IL23R, KDR, ERRFI1, CARD9, P4HTM, SNAPC4, VWA2, HELZ2, EFR3B, BTAF1, SLC35D3, FBXL3, SETD9, GPSM1, UBE2L3, ZNF300, IRGM, LAMB2, NPIPB8, RHOA, KCNQ2, CRHR1, USP36, MIB1, MAN2B2, C1orf54, GMEB2, ISYNA1, COX15, KRT24, NICN1, SERBP1, PTPN2, SPPL2C, PDLIM4, SCAMP3, ZNF831, ORMDL3, HCN3, SEMA4C, ZNF365, PNKD, ADCY3, TM9SF4, ACTL6B, NDUFAF7, DALRD3, YY1AP1, NCOA2, IL12RB2, ANKMY1, INSL4, ITLN1, INSL6, FEN1, NOD2, PIDD1, MYRF, IP6K2, SMIM3, CPEB3, TEX261, ENTREP3, MYOZ3, PTPN11, COL7A1, OSMR, CSF3, GSDMB, WNT2, LRRC3C, GSDMA, AAMP, IKZF3, ELL, IPPK, USP4, MED31, CDH16, ITLN2, BSN, YDJC, ZPBP2, FZD7, P4HA2, CREM, CCN4, IRF1, MAPT, MTX1, SLC22A4, NUP133, SLC22A5, ESPN, PER3, ARPC2, KIF3B, EMSY, C1orf141, CLK2, THADA, FADS2, PTGIR, MXD3, DMRTA1, PEX7, C3orf62, SMCHD1, TMEM258, FAAH, PSMD3, AP1G2, GON4L, COQ8A, MSTO1, SAG
